Gene lists read by software from the paper's tables and supplementary files (Rummagene). Names were converted to human gene symbols, whatever the organism studied; row order is not kept.

Genes (1582): AAMP AAR2 AARS2 AASS ABCD3 ABCE1 ABCF2 ABI1 ACAA1 ACACA ACACB ACAD9 ACADM ACADSB ACAT1 ACOT8 ACOT9 ACSL1 ACSL3 ACTA1 ACTA2 ACTB ACTBL2 ACTC1 ACTG1 ACTG2 ACTR2 ACTR3C ADAMTS1 ADAR ADCY6 ADSL AFF1 AFG2A AFG2B AFG3L2 AGK AGO2 AGPS AHCYL1 AHSA1 AIFM1 AKAP10 AKAP8 AKAP8L ALDH18A1 ALDH1B1 ALDH1L1 ALDH2 ALDH3A2 ALG1 ALG13 ALYREF AMBRA1 ANAPC7 ANGEL2 ANK2 ANKRD28 AP2B1 AP2M1 APBB1 APOBEC3F ARAF ARCN1 ARF1 ARF3 ARF4 ARF5 ARHGEF2 ARHGEF40 ARL1 ARL5B ARL8A ARMCX3 ARMCX5 ASCC1 ASCC2 ASH1L ASNS ASPH ASS1 ATAD1 ATAD3A ATAD3B ATG9A ATP12A ATP1A1 ATP1A2 ATP1A3 ATP1A4 ATP2A1 ATP2A2 ATP2A3 ATP2C1 ATP4A ATP5F1A ATP5F1B ATP5F1C ATP5F1D ATP5MF ATP5MK ATP5PB ATP5PO ATP6V1A ATPAF2 ATXN2 ATXN2L AUP1 AURKB AVEN BAG1 BAG2 BAG5 BAG6 BBS7 BBX BCAS2 BMS1 BRCC3 BRIX1 BSG BSN BUB3 BYSL C11orf98 C1QBP C1S C1orf35 C2orf68 C5orf15 C6orf120 CAD CALM3 CALU CAND1 CAPN1 CAPRIN1 CBR4 CCAR2 CCDC137 CCDC47 CCDC71L CCDC8 CCT2 CCT3 CCT4 CCT5 CCT6A CCT6B CCT7 CCT8 CD2BP2 CDC42EP1 CDC45 CDC5L CDC7 CDC73 CDIPT CDK1 CDK12 CDK4 CDK5 CDK5RAP1 CDK9 CDKAL1 CDKN2A CEBPZ CEP170 CEP57 CEP78 CEPT1 CFAP141 CFL1 CHCHD2 CHCHD3 CHCHD4 CHD1 CHD1L CHLSN CHTF18 CHTOP CIAO1 CIAO2B CISD1 CIZ1 CKAP2 CKAP4 CLASP2 CLN6 CLNS1A CLP1 CLPX CMAS CMSS1 CMTM5 CNIH4 CNKSR3 CNP COPA COPB1 COPB2 COPG2 COQ8A COX15 COX6A1 COXFA4 CPSF1 CPSF3 CPT1A CPVL CSDE1 CSE1L CSNK2B CSTA CTBP1 CTBP2 CTCF CTPS1 CTPS2 CTSB CTSC CTU1 CUL1 CUL2 CWF19L1 CYBC1 CYC1 CYFIP1 DACT3 DAP3 DARS1 DARS2 DBT DCAF10 DCAF11 DCAF4 DCAF7 DCD DCTN1 DCTN4 DDB1 DDX1 DDX10 DDX17 DDX18 DDX19A DDX19B DDX20 DDX21 DDX24 DDX27 DDX39A DDX3X DDX41 DDX47 DDX5 DDX50 DDX52 DDX54 DDX55 DDX56 DDX6 DECR1 DENND11 DGKE DHCR7 DHRS7B DHX15 DHX30 DHX36 DHX37 DHX57 DHX9 DIAPH1 DICER1 DIMT1 DIS3 DKC1 DLAT DLD DMAC2 DNA2 DNAH3 DNAJA1 DNAJA2 DNAJA3 DNAJA4 DNAJB11 DNAJB12 DNAJB14 DNAJB2 DNAJB6 DNAJB8 DNAJC10 DNAJC11 DNAJC16 DNAJC21 DNAJC7 DNAJC9 DPM1 DSC1 DSC3 DTL DTWD2 DVL2 DYNLL2 DYNLRB1 EARS2 EBNA1BP2 ECHDC1 ECT2 EEF1A1 EEF1A2 EEF1E1 EEF1G EEF2 EFTUD2 EGFL7 EGLN1 EIF2S2 EIF2S3 EIF3D EIF3I EIF4A1 EIF4A3 EIF4E2 EIF6 ELAC2 ELAVL1 ELOB ELOC ELP1 ELP2 ELP3 EMD ENO1 ENO2 EPRS1 ERAL1 ERBIN ERCC2 ERGIC2 ERH ERLIN1 ERLIN2 ESYT2 ETFA ETFB EWSR1 EXD2 EXOC4 EXOC8 EXOSC10 EXOSC2 EXOSC4 EXOSC6 FABP5 FAF2 FAHD1 FAHD2A FAM120A FAM193B FAM91A1 FANCD2 FANCI FAR1 FARSA FARSB FASN FASTKD5 FAU FBL FBLL1 FBP1 FBXL3 FBXO3 FBXO31 FBXO32 FDPS FECH FEN1 FHOD1 FIP1L1 FIZ1 FKBP8 FLAD1 FLG2 FLII FLOT1 FMR1 FOXP1 FTH1 FTSJ3 FUS FXR1 FXR2 G3BP2 GADD45GIP1 GALK1 GAN GANAB GAPDH GAR1 GARS1 GART GATD3 GCAT GCDH GCN1 GDAP1 GEMIN2 GEMIN4 GET1 GFAP GFPT1 GFPT2 GGT7 GIGYF2 GLUD1 GMDS GMPPA GMPPB GNAS GNB4 GNL3 GNL3L GOLGA6L7 GPATCH4 GPN1 GPRASP2 GPX1 GPX4 GPX8 GRM5 GRSF1 GRWD1 GSPT1 GTF3C1 GTF3C2 GTF3C3 GTF3C4 GTF3C5 GTPBP2 GTPBP4 GTPBP6 GUF1 H1-0 H1-1 H1-10 H1-2 H1-3 H1-4 H1-6 H2AC14 H2BC13 H2BC21 H3-5 H4C1 HACD3 HACL2 HADHA HADHB HAT1 HAUS5 HAX1 HBA1 HBA2 HBB HBD HBE1 HBG1 HBG2 HCFC1 HDAC1 HDAC2 HDDC2 HECA HECTD3 HELZ HERC5 HIGD1A HJURP HK2 HLA-B HLA-C HLA-E HLTF HNRNPA0 HNRNPA1 HNRNPA2B1 HNRNPA3 HNRNPAB HNRNPC HNRNPD HNRNPF HNRNPH1 HNRNPH2 HNRNPK HNRNPL HNRNPM HNRNPR HNRNPU HNRNPUL1 HP1BP3 HPRT1 HPS6 HRNR HS2ST1 HSD17B10 HSD17B11 HSD17B12 HSDL2 HSP90AA1 HSP90AB1 HSPA1A HSPA1B HSPA1L HSPA2 HSPA4L HSPA5 HSPA6 HSPA8 HSPA9 HSPB1 HSPD1 HSPH1 IARS1 IARS2 ICE1 ICMT IDH2 IDH3A IDH3B IDH3G IFT56 IGBP1 IGF2BP1 IGF2BP2 IGF2BP3 IGHMBP2 IKBKG IL1RAPL2 ILF2 ILF3 ILK IMMT IMPA1 IMPDH2 INTS6 IPO4 IPO5 IPO7 IPO9 IQGAP3 IQSEC1 IRAK1 IRS4 ISYNA1 ITPA JAK1 KARS1 KCNIP3 KDELR2 KDM1A KDM3A KDM4A KEAP1 KHDRBS1 KHSRP KIDINS220 KIF13B KIF18B KIF1C KIF2A KIF2C KIF5B KIF7 KIFBP KLHDC10 KLHL34 KPNA2 KPNB1 KRAS KRI1 KRR1 KRT1 KRT10 KRT12 KRT13 KRT14 KRT15 KRT16 KRT17 KRT18 KRT19 KRT2 KRT20 KRT222 KRT24 KRT25 KRT26 KRT27 KRT28 KRT3 KRT31 KRT32 KRT33B KRT35 KRT36 KRT37 KRT38 KRT4 KRT5 KRT6A KRT6B KRT6C KRT7 KRT73 KRT74 KRT75 KRT76 KRT77 KRT79 KRT8 KRT80 KRT9 L2HGDH LAGE3 LAMTOR1 LANCL1 LARP1 LARP4 LARP4B LARP7 LAS1L LBR LCT LDHA LDHAL6A LDHB LDHC LENG8 LGALS3BP LIG3 LIMD2 LLGL1 LMNA LMOD1 LNX2 LOC102724594 LPCAT1 LRP1B LRPPRC LRRC1 LRRC41 LRRC47 LSG1 LSM12 LSM14A LSM14B LSM4 LTV1 LUC7L LUC7L2 LUC7L3 LYAR MAD2L1 MADD MAGED1 MAGED2 MAIP1 MAP1S MAP2K2 MAP2K3 MAP2K7 MAP7 MAP7D1 MAP7D2 MAP7D3 MAPK1 MARCHF7 MARS1 MASP1 MAT2A MATR3 MAZ MCCC1 MCCC2 MCM3 MCM4 MCM5 MCM6 MCM7 MELK METTL13 METTL17 METTL26 MGST3 MIB1 MID1 MKRN2 MLEC MLF1 MLF2 MMS19 MOB4 MOGS MOV10 MPDU1 MRE11 MRM3 MRPL1 MRPL10 MRPL11 MRPL12 MRPL13 MRPL15 MRPL18 MRPL19 MRPL2 MRPL20 MRPL21 MRPL22 MRPL23 MRPL24 MRPL28 MRPL3 MRPL37 MRPL38 MRPL39 MRPL4 MRPL41 MRPL42 MRPL43 MRPL44 MRPL47 MRPL50 MRPL53 MRPL58 MRPL9 MRPS10 MRPS11 MRPS12 MRPS14 MRPS15 MRPS16 MRPS17 MRPS18A MRPS18B MRPS18C MRPS2 MRPS21 MRPS22 MRPS23 MRPS24 MRPS25 MRPS26 MRPS27 MRPS28 MRPS31 MRPS33 MRPS34 MRPS35 MRPS5 MRPS6 MRPS7 MRPS9 MSH2 MSH6 MSI1 MSI2 MSTO1 MT-CO2 MTCH1 MTCH2 MTDH MTFR1 MTHFD1 MTHFD1L MTHFD2 MTO1 MTR MTREX MYBBP1A MYEF2 MYH11 MYH9 MYL12A MYL12B MYL6 MYL6B MYL7 MYO6 MYPN NACA NAMPT NAP1L1 NAP1L4 NAT10 NCAPG NCAPG2 NCAPH2 NCBP1 NCLN NDUFA10 NDUFA13 NDUFA8 NDUFA9 NDUFAF4 NDUFS2 NDUFS3 NDUFS7 NDUFS8 NEFH NEK7 NEK9 NFXL1 NHLRC2 NIFK NIP7 NIPSNAP1 NIPSNAP2 NKIRAS2 NKRF NMD3 NME1 NME2 NME3 NOB1 NOC2L NOC3L NOL6 NOL9 NOM1 NONO NOP16 NOP2 NOP56 NOP58 NOP9 NPEPPS NPM1 NPM3 NSA2 NSF NSUN2 NTPCR NUBP2 NUBPL NUCLEOLIN NUP107 NUP153 NUP155 NUP160 NUP188 NUP205 NUP214 NUP42 NUP62 NUP88 NUP93 NUP98 NXF1 OAT OBI1 OBSL1 OLA1 ORMDL1 OSGEP OTUD4 OXA1L PABPC1 PABPC4 PANK4 PARP1 PASK PATZ1 PC PCBP1 PCBP2 PCBP3 PCCA PCCB PCK2 PCMT1 PCNA PDCD11 PDCD6 PDE4DIP PDHA1 PDHB PDLIM5 PDLIM7 PDXP PELO PES1 PET100 PEX14 PFAS PFDN1 PFDN2 PFDN4 PFKL PFKM PFKP PGAM5 PGM3 PGP PGRMC1 PHB1 PHB2 PHF10 PHF6 PHF8 PHGDH PHLDB3 PIK3R1 PIK3R2 PIK3R4 PJA1 PKLR PKM PKN3 PKP2 PLAT PLCXD2 PLEKHH3 PLOD1 PLPP6 PLRG1 PML PNKD PNPLA6 POLD1 POLD3 POLDIP2 POLR1B POLR1C POLR2B POLR2C POLR2E POLR2H POLR3A POLR3B POLR3E POLRMT POM121 POM121C PON2 POP1 POTEE POTEF POTEI POTEJ POU2F3 PPA2 PPAN PPIA PPM1F PPM1G PPP1CB PPP1CC PPP1R35 PPP2CA PPP2R1A PPP2R2A PPP4C PPP6C PPP6R1 PPP6R2 PPP6R3 PPT1 PRDM10 PRDM5 PRDX1 PRDX2 PRDX3 PRDX4 PRDX6 PREB PRKD2 PRKDC PRMT1 PRMT5 PRORP PRPF19 PRPF40A PRPF6 PRPF8 PRPH PRPS1 PRPS2 PRPSAP1 PRRC2A PRRC2B PRSS3 PSMA1 PSMA2 PSMA3 PSMA4 PSMA5 PSMA6 PSMA7 PSMB1 PSMB2 PSMB3 PSMB5 PSMB6 PSMB7 PSMC1 PSMC2 PSMC3 PSMC4 PSMC5 PSMC6 PSMD1 PSMD10 PSMD11 PSMD13 PSMD14 PSMD2 PSMD3 PSMD4 PSMD6 PSMD7 PSMD8 PSMD9 PSMG1 PTCD3 PTDSS1 PTOV1 PTPN1 PTPN13 PTPRK PUF60 PUM1 PURA PURB PWP1 PXMP2 PYCR1 PYCR2 PYCR3 PYGM QARS1 QPCTL RAB10 RAB13 RAB1B RAB21 RAB32 RAB5C RAB6B RAB9A RACK1 RAD50 RADIL RADX RAE1 RAF1 RALGAPA2 RAN RANBP17 RANGAP1 RAP2C RAVER1 RB1 RBBP4 RBBP7 RBFOX2 RBM14 RBM17 RBM22 RBM25 RBM26 RBM27 RBM28 RBM34 RBM39 RBM4 RBMX RCC2 RCN1 RCN2 RECQL4 REPIN1 RER1 REXO4 RFC1 RFC2 RFC3 RFC4 RFC5 RHBDD2 RHOA RHOG RHOT1 RHOT2 RIOK1 RIOK3 RIOX2 RLIM RMI1 RMP64 RNASEL RNF10 RNF126 RNF138 RNF220 RNF5 RNH1 RO60 RPL10 RPL10A RPL11 RPL12 RPL13 RPL13A RPL14 RPL15 RPL17 RPL18 RPL18A RPL19 RPL21 RPL22 RPL22L1 RPL23 RPL23A RPL24 RPL26 RPL26L1 RPL27 RPL27A RPL28 RPL29 RPL3 RPL30 RPL31 RPL32 RPL34 RPL35 RPL35A RPL36 RPL36A RPL36AL RPL37A RPL38 RPL39 RPL4 RPL5 RPL6 RPL7 RPL7A RPL8 RPL9 RPLP0 RPLP1 RPLP2 RPN1 RPN2 RPP30 RPS10 RPS10-NUDT3 RPS11 RPS12 RPS13 RPS14 RPS15 RPS15A RPS16 RPS17 RPS18 RPS19 RPS2 RPS20 RPS23 RPS24 RPS25 RPS26 RPS27 RPS27A RPS27L RPS29 RPS3 RPS3A RPS4X RPS4Y1 RPS4Y2 RPS5 RPS6 RPS6KA4 RPS7 RPS8 RPS9 RPSA RPTOR RRAS2 RRP1 RRP12 RRP15 RRP1B RRP7A RRP8 RSAD1 RSL1D1 RTCB RTEL1 RTKN RTRAF RUVBL1 RUVBL2 S100A8 S100A9 SAAL1 SACK1H SAE1 SALL2 SAMHD1 SAMM50 SARS1 SART1 SAV1 SCAMP3 SCD SCN2A SCO1 SCO2 SDCBP SDF4 SDHA SDHB SEC13 SEC16A SEC61A1 SEC61B SECISBP2 SEMG1 SENP1 SENP3 SERAC1 SERBP1 SERPINH1 SETD5 SF3A2 SF3B1 SF3B2 SF3B3 SF3B6 SFXN1 SFXN2 SFXN4 SGF29 SGPL1 SHMT1 SHMT2 SHROOM3 SIX1 SKIC2 SKIC3 SKP1 SLC16A1 SLC16A2 SLC1A5 SLC25A1 SLC25A10 SLC25A11 SLC25A12 SLC25A13 SLC25A14 SLC25A19 SLC25A21 SLC25A22 SLC25A24 SLC25A3 SLC25A30 SLC25A31 SLC25A36 SLC25A4 SLC25A46 SLC25A5 SLC25A6 SLC27A4 SLC33A1 SLC35E1 SLC39A7 SLC39A9 SLC3A2 SLIRP SLX4 SMC1A SMC2 SMC3 SMC4 SND1 SNRNP200 SNRPA1 SNRPB2 SNRPD1 SNRPD2 SNRPD3 SNRPE SNRPN SP1 SP2 SP3 SPART SPHK2 SPNS1 SPTLC1 SQOR SQSTM1 SRBD1 SRM SRP14 SRP68 SRPK1 SRPK2 SRPRB SRR SRSF1 SRSF2 SRSF3 SRSF4 SRSF5 SRSF7 SRSF9 SSB SSBP1 SSR1 SSR4 ST7 STARD3NL STAT1 STAU1 STAU2 STK26 STK39 STOM STOML2 STRAP STRBP STT3A STT3B STUB1 STX17 SUCLA2 SUCLG1 SUCLG2 SUGP2 SUPT7L SURF4 SURF6 SV2A SYDE1 SYNCRIP SYNGR3 TACO1 TAF6L TAOK2 TARBP2 TARDBP TARS1 TARS2 TATDN2 TBC1D4 TBL2 TBL3 TCAF1 TCEAL4 TCF25 TCOF1 TCP1 TCP11L1 TDRD3 TDRKH TECR TELO2 TEX10 TFB1M THOC3 THRAP3 THTPA THUMPD3 TIMM17B TIMM21 TIMM23 TIMM29 TIMM50 TIMMDC1 TIMP4 TIPRL TMCO1 TMED1 TMED10 TMED9 TMEM11 TMEM126B TMEM160 TMEM165 TMEM209 TMEM263 TMEM33 TMEM70 TMEM97 TMPO TMTC3 TMX3 TNFRSF10B TNPO1 TNRC6B TOE1 TOMM22 TOMM40 TOP1 TOP3A TOR1AIP1 TP53 TP53RK TPP1 TRABD TRAF4 TRAFD1 TRIM17 TRIM26 TRIM28 TRIM32 TRIM4 TRIM56 TRIP13 TRMT112 TRMT1L TRMT2A TRPM3 TRPV3 TSC2 TSLIG3A TSLIG3B TSR3 TSSC4 TTC6 TTLL11 TTLL4 TUBA1A TUBA1B TUBA1C TUBA3C TUBA3D TUBA3E TUBA4A TUBA4B TUBA8 TUBAL3 TUBB TUBB1 TUBB2A TUBB2B TUBB3 TUBB4A TUBB4B TUBB6 TUBB8 TUBG1 TUBGCP2 TUBGCP6 TUFM TXN TYK2 U2AF2 UBA52 UBAC2 UBAP2L UBB UBC UBE2O UBE3C UBL4A UBN2 UBR5 UIMC1 UMPS UNC45A UNC80 UPF1 UPF3B UPK2 UQCRC2 UQCRQ USP11 USP27X USP7 USP9X UTP14A UTP15 UTP18 UTP4 VAPA VARS1 VAT1 VCP VDAC1 VDAC2 VDAC3 VEZF1 VIM VPS18 VPS4A WARS1 WDR3 WDR33 WDR48 WDR5 WDR59 WDR6 WDR75 WDR76 WDR77 XIRP2 XPO1 XPOT XRCC3 XRCC5 XRCC6 XRN2 YARS1 YBEY YBX1 YBX3 YIPF5 YLPM1 YME1L1 YTHDC2 YTHDF2 YWHAB YWHAE YWHAG YWHAH YWHAQ YWHAZ YY1 YY1AP1 YY2 ZBTB10 ZBTB21 ZC3H18 ZC3HAV1 ZCCHC8 ZEB1 ZFP91 ZFR ZKSCAN1 ZKSCAN8 ZMYM4 ZNF121 ZNF146 ZNF24 ZNF281 ZNF316 ZNF324B ZNF326 ZNF346 ZNF384 ZNF48 ZNF503 ZNF511 ZNF512 ZNF526 ZNF572 ZNF574 ZNF579 ZNF593 ZNF598 ZNF629 ZNF655 ZNF668 ZNF703 ZNF766 ZNF768 ZNF787 ZNF90 ZNG1A ZNHIT6
Column: mmc6.xlsx-Input_for_TOP3B_Soluble-HSPA8

Genes (55): ABCF1 ADD1 AFF4 CEBPZ CHERP CLOCK CPSF6 DCAF5 DDX10 DDX51 DEK DHX29 DNAJC2 EFTUD2 EIF5B ESF1 EXOSC10 EXOSC3 FRG1 GNL2 GRSF1 KIN LLPH MAP4 MARK2 MARK3 MCM10 MDC1 MTDH NOL6 NOLC1 NOP10 NOP2 PDCD11 PINX1 PPP1R10 PRPF3 PUM3 RBM28 RBM34 RCL1 RMP64 RPLP0 RPLP2 SART1 SELENOH SLTM SUPT16H TERF2 TRIP12 TSR1 TUT7 UBTF URB1 ZC3H15
Column: mmc9.xlsx-TOP1-HCIPs_Identified_Using_Custom_Control_Baits

Genes (611): ABCD3 ABCF1 ABCF2 ACAD11 ACTL6A ADAR ADD1 AFF4 ALKBH5 ALYREF AP2A1 AP2A2 AP2B1 AP2M1 AP3D1 APOBEC3C ARHGEF2 ASCC2 ASCC3 ASPH ATAD3A ATAD3B ATP5F1A ATP5F1C ATP5PO B3GALT6 BBX BMS1 BOLA2 BOP1 BRIX1 BTBD2 BUB3 BYSL C1orf35 C8orf33 CAMSAP3 CAPRIN1 CC2D1A CCDC137 CCNK CDC5L CDC73 CDK11A CEBPZ CEP170 CFL1 CHERP CHLSN CKAP2 CKAP4 CKAP5 CLASP1 CLASP2 CLOCK CMAS CNP COPA CPSF6 CPSF7 CSDE1 CSNK1A1 CSNK1E CTNND1 CTR9 CWF19L1 CYFIP2 DAP3 DARS1 DBT DCAF5 DDB1 DDX1 DDX10 DDX17 DDX18 DDX21 DDX24 DDX27 DDX31 DDX3X DDX41 DDX46 DDX47 DDX49 DDX5 DDX50 DDX51 DDX52 DDX54 DDX55 DDX56 DEK DHX15 DHX16 DHX29 DHX30 DHX33 DHX36 DHX37 DHX57 DHX9 DICER1 DIMT1 DIS3 DKC1 DNAJC2 DNAJC9 DNMT1 DRG1 EBNA1BP2 EEF1G EEF2 EEFSEC EFTUD2 EIF2AK2 EIF2D EIF2S1 EIF2S2 EIF2S3 EIF3D EIF4A1 EIF4A3 EIF4B EIF4G1 EIF5A EIF5B EIF6 ELOA ELOB ELOC EPRS1 ERCC3 ERH ESF1 ETFA EWSR1 EXOSC1 EXOSC10 EXOSC2 EXOSC3 EXOSC4 EXOSC6 EXOSC7 EXOSC8 EXOSC9 FAM120A FARSA FAU FBL FBLL1 FRG1 FTSJ3 FXR1 FXR2 G3BP1 G3BP2 GAR1 GEMIN5 GLYR1 GNL2 GNL3 GNL3L GPATCH4 GRSF1 GRWD1 GTF2I GTF3C1 GTF3C2 GTF3C3 GTF3C4 GTF3C5 GTPBP1 GTPBP4 GTPBP6 H1-0 H1-10 H1-2 H1-3 H2AC14 H2AZ2 H2BC13 H2BC21 H4C1 HACD3 HADHA HADHB HBS1L HCFC1 HDLBP HERC5 HLTF HNRNPA0 HNRNPA1 HNRNPA2B1 HNRNPA3 HNRNPAB HNRNPD HNRNPF HNRNPH1 HNRNPK HNRNPL HNRNPLL HNRNPM HNRNPR HNRNPU HNRNPUL1 HP1BP3 HSPA14 HSPD1 IGF2BP1 IGF2BP3 IGHMBP2 IK ILF2 ILF3 IMP3 IQGAP1 KCTD12 KHDRBS1 KIF23 KIF2A KIF2C KIF4A KIFC1 KIN KLHDC4 KNOP1 KPNA1 KPNA2 KPNB1 KRI1 KRR1 LARP1 LARP7 LIG3 LLPH LOC102724594 LRPPRC LRRC41 LRRC47 LRRC59 LTV1 LUC7L LUC7L2 LUC7L3 LYAR MAP4 MAP4K4 MAP7 MAP7D1 MAP7D3 MARK2 MARK3 MATR3 MBNL1 MCM10 MCM2 MCM3 MCM4 MCM5 MCM6 MCM7 MDC1 METAP2 METTL13 MID1 MKI67 MOGS MPG MPHOSPH10 MRM3 MRPL11 MRPL16 MRPS18B MRPS22 MRPS23 MRPS25 MRPS26 MRPS27 MRPS34 MRPS7 MRTO4 MTDH MTPAP MTREX MYBBP1A MYEF2 NACA NAP1L1 NAT10 NCAPD3 NEMF NHP2 NIFK NIP7 NKRF NME4 NMNAT1 NMT1 NOB1 NOC2L NOC3L NOC4L NOL6 NOLC1 NOM1 NONO NOP10 NOP16 NOP2 NOP53 NOP56 NOP58 NOP9 NOSIP NPM1 NPM3 NSUN2 NSUN5 NTPCR NUCLEOLIN NUDT21 NUSAP1 NXF1 OBSL1 PABPC1 PABPC4 PAF1 PARP1 PARP2 PDCD11 PES1 PHB2 PHF6 PHF8 PINX1 PIP5K1A PLRG1 PNO1 POLDIP3 POLR1A POLR1B POLR1C POLR1E POLR1G POLR2E POLR2H POLR3B POLR3E POLRMT POP1 POP4 PPAN PPFIA1 PPP1CC PPP1R10 PRC1 PRDX1 PRKRA PRMT5 PRPF19 PRPF3 PRPF4 PRPF40A PRPF6 PRPF8 PRPS1 PRRC2A PRRC2C PTBP1 PUF60 PUM3 PURA PWP1 PWP2 RACGAP1 RACK1 RAN RBBP4 RBM14 RBM15 RBM17 RBM19 RBM25 RBM26 RBM27 RBM28 RBM34 RBM39 RBM4 RBMX RCC1 RCC2 RCL1 REPIN1 REXO4 RFC1 RFC3 RFC4 RFC5 RIOK1 RIOK2 RIOX2 RMP64 RNF2 RPF2 RPL10 RPL10A RPL11 RPL12 RPL13 RPL13A RPL14 RPL15 RPL17 RPL18 RPL18A RPL19 RPL21 RPL22 RPL23A RPL24 RPL26 RPL27 RPL27A RPL28 RPL29 RPL3 RPL30 RPL31 RPL32 RPL34 RPL35 RPL35A RPL36 RPL36A RPL37A RPL38 RPL4 RPL5 RPL6 RPL7 RPL7A RPL7L1 RPL8 RPL9 RPLP0 RPLP1 RPLP2 RPP30 RPP40 RPS10 RPS11 RPS12 RPS13 RPS14 RPS15 RPS15A RPS16 RPS17 RPS18 RPS19 RPS2 RPS20 RPS23 RPS24 RPS25 RPS28 RPS29 RPS3 RPS3A RPS4X RPS5 RPS6 RPS7 RPS8 RPS9 RPSA RRBP1 RRP1 RRP12 RRP15 RRP1B RRP7A RRP8 RSL1D1 RTCB RTRAF RUVBL2 SARS2 SART1 SCAF4 SECISBP2 SELENOH SERBP1 SF3B1 SF3B2 SF3B3 SF3B5 SGPL1 SLC16A1 SLIT2 SLTM SLX9 SMARCA4 SMARCA5 SMC1A SMC2 SMC3 SMC4 SMCHD1 SMNDC1 SMU1 SNRNP200 SNRNP70 SNRPA1 SNRPD1 SNRPD3 SNRPN SNU13 SNW1 SPATS2 SPATS2L SPOUT1 SPTY2D1 SRBD1 SRP14 SRP9 SRPK1 SRPK2 SRPRB SRSF1 SRSF2 SRSF3 SRSF5 SRSF6 SRSF7 SRSF9 SSB SSRP1 STAU1 STAU2 STRAP STRBP SUGP2 SUPT16H SYNCRIP TAF6L TARBP2 TBL2 TBL3 TCF25 TCOF1 TECR TERF2 TFAM TFB1M THRAP3 TJP2 TMA16 TMPO TOE1 TP53BP1 TRIM25 TRIM26 TRIM28 TRIP12 TRIP4 TRMT1L TRMT2A TRUB1 TSLIG3A TSLIG3B TSR1 TSR3 TUT7 U2AF2 U2SURP UBTF UPF2 UPF3B URB1 URB2 USP10 UTP14A WDR12 WDR3 WDR36 WDR43 WDR5 XRCC5 XRCC6 XRN2 YBX1 YBX3 YTHDC2 YTHDF2 ZC3H15 ZC3H18 ZC3H8 ZC3HAV1 ZFR ZNF207 ZNF24 ZNF512 ZNF593 ZNF598 ZNF629 ZNF638 ZNF768
Column: mmc9.xlsx-TOP1-HCIPs_Identified_Using_CRAPome_Control_Dataset

Genes (656): AANAT ACE2 ACIN1 ACTL6A ADAMTS16 ADAR ADNP AGR2 AK1 AKAP8 ALDH1B1 ALDH2 ALYREF ANLN APAF1 APLF APP ARAF ARHGAP24 ARID1A ARID4B ARL6IP4 ASXL3 ATG16L1 ATM ATXN2L BANF1 BAP1 BARD1 BAZ1A BAZ1B BCAS2 BCL2L1 BCLAF1 BIN3 BMP4 BRCA1 BRCA2 BRD2 BRD3 BRD4 BRD7 BRPF1 BTBD1 BTBD2 BTF3 BUB3 BUD13 BUD31 C1orf35 CAND1 CBX2 CBX3 CBX4 CBX8 CCAR1 CCDC12 CCNA2 CCNB1 CCNF CCNT1 CCT5 CD274 CDC16 CDC26 CDC40 CDC5L CDC6 CDC73 CDK1 CDK14 CDK2 CDK4 CDK8 CDK9 CDKN1A CDKN2A CDT1 CEBPA CENPA CFDP1 CFTR CHAMP1 CHD3 CHD4 CHEK1 CHMP4B CHMP4C CHRAC1 CHTOP CIDEC CIT CKAP5 CMTR1 COIL COPS5 COX15 CPNE3 CPSF1 CPSF2 CPSF6 CPSF7 CRNKL1 CSNK2A1 CSNK2A2 CSTF1 CSTF2 CSTF3 CTNNB1 CTNNBL1 CTR9 CTTN CUL1 CUL3 CUL7 CWC15 DCAF13 DCPS DDB2 DDRGK1 DDX17 DDX21 DDX23 DDX24 DDX39A DDX39B DDX42 DDX5 DDX55 DDX56 DHX16 DHX8 DHX9 DIAPH1 DIDO1 DISC1 DLST DPF2 DPY30 DUS4L EAF1 ECT2 EED EFTUD2 EGFR EIF2AK2 EIF3A EIF3H EIF3J EIF3K EIF4A2 EIF4A3 EIF5A ELAVL1 ELK3 EP400 ERBB2 ERCC6 ERCC8 ERG ERH ESAM ESR1 EXO1 EZH2 FAM161A FAM76B FANCD2 FBL FBP1 FBXL6 FBXW7 FEN1 FGFBP1 FH FIP1L1 FNTA FOLR1 FOXO1 FSHR FZR1 GATA4 GATAD2B GEMIN4 GEMIN5 GLDC GRB10 GRB7 GRSF1 GRWD1 GTF2E2 GTF3C1 GTF3C2 GTF3C3 GTF3C4 GTF3C5 H1-10 H1-2 H2AC14 H2AC21 H2AZ1 H2BC21 H3-3A H3C1 H3C3 H3C6 H4C1 HCFC1 HDAC5 HDAC6 HDAC9 HDGF HDLBP HECTD1 HERC2 HEXIM1 HMG20A HMGA2 HMGB3 HNRNPA0 HNRNPA1 HNRNPA2B1 HNRNPA3 HNRNPAB HNRNPC HNRNPD HNRNPDL HNRNPK HNRNPL HNRNPM HNRNPR HNRNPU HNRNPUL2 HP1BP3 HSF1 IFI16 IGF2BP1 IK IKZF1 IKZF3 IL7R ILF2 ILF3 INIP INS INTS12 INTS2 INTS3 INTS6 INTS8 INTS9 IRF4 IRF8 IRF9 ISY1 ITGA4 IWS1 JAK1 JMJD6 JUP KAT6A KCMF1 KCNA3 KHDRBS1 KIF14 KIF20A KIF23 KMT2A KMT5C LAMB3 LARP1 LARP7 LEO1 LGALS9 LHX2 LIG1 LIG3 LIG4 LLGL1 LMNA LOXL2 LRPAP1 LSM2 LSM4 LSM6 MACROH2A1 MACROH2A2 MAFB MAGEB2 MAGOH MAGOHB MAP3K4 MATR3 MAU2 MAX MCM2 MCM3 MCM4 MCM5 MCM6 MCM7 MDM2 MECP2 MEN1 MEPCE METTL17 METTL3 MFAP1 MGMT MIDN MKI67 MPHOSPH8 MRPL58 MSH2 MSH6 MTA1 MTA2 MTDH MTNAP1 MTOR MTREX MYC MYCN MYLK2 NAA40 NAT10 NCBP1 NCBP2 NCOA5 NCSTN NDC80 NDN NEK4 NF1 NF2 NFYA NFYB NFYC NIPBL NKX2-1 NKX3-1 NLRP3 NOAZFP NONO NOP2 NOP56 NPM1 NR2C2 NR3C1 NSD2 NSRP1 NTRK1 NUCLEOLIN NUDT21 NUFIP2 NUP43 NUPR1 OAS3 OBSL1 P4HA1 P4HB PA2G4 PABPN1 PAF1 PALB2 PARP1 PBRM1 PCF11 PCNA PDE10A PDGFRA PDHA1 PES1 PFN1 PHB1 PHF10 PHF14 PHF3 PIAS1 PIAS4 PIM2 PLEKHA4 PLRG1 PMS1 PNN POGZ POLA1 POLA2 POLB POLD1 POLD2 POLD3 POLE POLE3 POLR1G POLR2A POLR2B POLR2C POLR2D POLR2E POLR2G POLR2H POLR2J POLR2K POP1 POU5F1 PPHLN1 PPIE PPIH PPIL1 PPIL4 PPP1CA PPP1CB PPP1CC PPP1R10 PPP1R8 PPP2R1B PPP2R2B PPWD1 PQBP1 PRB1 PRC1 PRDM16 PRDM8 PRICKLE3 PRIM1 PRIM2 PRKACB PRKDC PRKN PRMT1 PRP4K PRPF19 PRPF3 PRPF31 PRPF4 PRPF40A PRPF6 PRPF8 PRPS2 PRPSAP2 PSMB5 PSMD14 PSPC1 PWP1 PYGM RAD17 RAD18 RAF1 RAI1 RALBP1 RALY RBBP4 RBBP5 RBBP6 RBL1 RBL2 RBM10 RBM14 RBM15 RBM22 RBM25 RBM28 RBM39 RBM4B RBM6 RBM8A RBMX RBPJ RC3H1 RCL1 RCVRN RECQL5 RFC1 RFC4 RFC5 RHOBTB2 RND2 RNF181 RNF2 RNF4 RNPS1 ROR1 RPA1 RPA2 RPA3 RPL23A RPL31 RPN2 RPRD1B RPRD2 RPS11 RPS14 RPS19 RPS26 RPS6 RPSA RRP1B RSF1 S100A9 SAFB SAFB2 SAP18 SART1 SCAF1 SCAF11 SCAF4 SETD2 SF3B1 SF3B3 SF3B6 SFPQ SIRT7 SKIC8 SLC25A3 SLTM SMARCA1 SMARCA4 SMARCA5 SMARCB1 SMARCC1 SMARCC2 SMC5 SNCA SNRNP200 SNRNP40 SNRNP48 SNRNP70 SNRPA SNRPA1 SNRPB SNRPC SNRPD1 SNRPD2 SNRPF SNRPG SNU13 SNW1 SOD1 SON SOX15 SOX2 SP100 SPTY2D1 SRCAP SRPK1 SRPK2 SRRM1 SRRM2 SRRT SRSF1 SRSF11 SRSF9 SSRP1 STAU1 STUB1 SUB1 SUPT16H SUPT4H1 SUPT5H SUPT6H SUZ12 SYMPK SYNCRIP TAF15 TAF2 TAL1 TARBP2 TARDBP TASOR TAX1BP1 TBK1 TBL2 TCERG1 TCF20 TCOF1 TERF2 TERF2IP THOC1 THOC5 THOC7 THRAP3 TIAM1 TIPARP TMEM14B TNIP1 TNNT1 TOP1 TOP1MT TOP2A TOP2B TOPORS TOX4 TP53 TPR TPT1 TRA2A TRA2B TRAIP TRIM24 TRIM25 TRIM26 TRIM28 TRIM31 TRIM32 TRIM67 TSC1 TSPYL5 TSR1 TTN TUBD1 TXNL4A U2AF2 UBE2H UBE2I UBE2O UBE3C UBR5 UCHL3 UFL1 USP14 USP36 USP39 UTP20 VCAM1 VCP VDAC1 VIRMA WDR33 WDR76 WDR82 WEE1 WTAP WWP2 XAB2 XRCC1 XRCC5 XRCC6 YLPM1 YOD1 YTHDC1 YY1 ZBTB2 ZC3H11A ZC3H14 ZC3H18 ZC3H4 ZCCHC8 ZFR ZMAT2 ZMYND8 ZNF263 ZNF326 ZNF638 ZRANB1 ZRANB2
Column: mmc9.xlsx-TOP1-TOP1-Interacting_Proteins_retrieved_from_BioGRID

Genes (395): ABL1 ACIN1 ACTL6A ADAMTS16 ADAR ADNP AKAP8 ALDH1B1 ALDH2 ALYREF APLF ARID1A ARID4B ARL6IP4 ASXL3 BACC1 BANF1 BAZ1B BCAS2 BCL2L2 BCLAF1 BIN3 BMI1 BRD7 BRPF1 BUD13 BUD31 CAND1 CBX2 CBX8 CCAR1 CCDC12 CCNT1 CDC16 CDC26 CDC40 CDC5L CDC73 CDK14 CDK2 CEP63 CEP89 CFDP1 CFTR CHAMP1 CHD4 CHRAC1 CHTOP CIDEC COPS5 COX15 CPSF1 CPSF2 CPSF7 CRNKL1 CSTF1 CSTF2 CSTF3 CTBP1 CTNNBL1 CTR9 CUL1 CUL3 CWC15 DDX17 DDX21 DDX23 DDX39A DDX39B DDX42 DDX5 DDX6 DHX16 DHX8 DHX9 DIDO1 DISC1 DLST DPF2 DPY30 DUS4L EAF1 EFTUD2 EGFR EIF2AK2 EIF3A EIF3H EIF3J EIF3K EIF4A3 ELAVL1 EMSY EP400 ERH ESAM ESR1 EXO1 FBL FEN1 FGFBP1 FHIP1A GABARAP GABARAPL1 GABARAPL2 GATAD2B GEMIN5 GRB10 GTF2E2 H1-10 H1-2 H2AC11 H2AC14 H2AC21 H2AZ1 H2BC21 H3C1 HCFC1 HDAC9 HDGF HEXIM1 HMG20A HNRNPA0 HNRNPA1 HNRNPA2B1 HNRNPA3 HNRNPAB HNRNPC HNRNPD HNRNPDL HNRNPK HNRNPL HNRNPM HNRNPR HNRNPU HNRNPUL2 HP1BP3 IGF2BP1 IK ILF2 ILF3 INIP INTS12 INTS2 INTS3 INTS6 INTS8 INTS9 ISY1 IWS1 JMJD6 JUN KHDRBS1 KMT2A KMT5C LAMB3 LARP1 LEO1 LHX2 LIG3 LIN28A LRRK2 LSM2 LSM4 LSM6 MACROH2A1 MACROH2A2 MAGEA1 MAGEB2 MAGOH MAGOHB MAPT MATR3 MAU2 MCM2 MCM3 MCM4 MCM6 MCM7 MDC1 MEN1 METTL3 MFAP1 MKI67 MPHOSPH8 MRPL58 MSH6 MTA1 MTA2 MTNAP1 MTREX MYC MYLK2 NAT10 NCBP1 NCBP2 NCOA5 NDC80 NDN NEK4 NFKB1 NIPBL NKX3-1 NLRP3 NONO NOP2 NPM1 NUCLEOLIN NUP58 OAS3 P4HA1 P4HB PA2G4 PAF1 PAK4 PARP1 PBRM1 PCF11 PCNA PDHA1 PHF10 PHF14 PHF3 PLRG1 PNN POGZ POLB POLR2A POLR2B POLR2C POLR2D POLR2E POLR2G POLR2J POLR2K PPHLN1 PPIE PPIH PPIL1 PPP1CA PPP1CB PPP1CC PPP1R10 PPP1R8 PPP2R1B PPWD1 PQBP1 PRICKLE3 PRKDC PRP4K PRPF19 PRPF3 PRPF31 PRPF4 PRPF40A PRPF6 PRPF8 PRPS1 PRPS2 PRPSAP2 PSMD14 RAI1 RALBP1 RALY RBBP4 RBBP5 RBBP6 RBM10 RBM15 RBM22 RBM4 RBM6 RBM8A RBMX RFC1 RFC4 RFC5 RNPS1 RPRD1B RPRD2 RPS26 RRP1B RSF1 SAFB SAFB2 SAP18 SART1 SCAF1 SCAF11 SCAF4 SETD2 SF3B1 SFPQ SKIC8 SLC25A3 SLTM SMAD2 SMARCA1 SMARCA4 SMARCA5 SMARCB1 SMARCC1 SMARCC2 SMIM26 SNRNP200 SNRNP40 SNRNP70 SNRPA SNRPA1 SNRPC SNRPD1 SNRPD2 SNRPF SNU13 SNW1 SON SOST SOX15 SOX2 SP100 SPTY2D1 SRCAP SRPK1 SRPK2 SRRM1 SRRM2 SRRT SRSF1 SRSF9 SSRP1 STAU1 SUPT16H SUPT4H1 SUPT5H SUPT6H SUZ12 SYMPK SYNCRIP TAF15 TARDBP TASOR TCERG1 TCF20 TCOF1 TERF2 TERF2IP TFG THOC1 THOC5 THOC7 THRAP3 TIAM1 TMEM14B TOP1 TOP1MT TOP2A TOP2B TOPBP1 TOX4 TP53 TP53BP1 TPR TRA2A TRA2B TRAF3 TRIM24 TRIM26 TSPYL5 TSR1 TXNL4A USP39 VCAM1 VDAC1 VIRMA WAS WDR33 WDR82 WTAP XAB2 XPC XRCC1 XRCC5 XRCC6 YLPM1 YTHDC1 ZC3H11A ZC3H18 ZC3H4 ZCCHC8 ZDHHC5 ZFR ZMAT2 ZMYND8 ZNF326 ZNF638 ZRANB2
Column: mmc9.xlsx-TOP1-TOP1-Interacting_Proteins_retrieved_from_IntAct

Genes (9): DSC1 H1-2 H2AC20 MAGEE1 SMCHD1 TOP2B TRIM38 WDR37 ZNF451
Column: mmc9.xlsx-TOP2A-HCIPs_Identified_Using_Custom_Control_Baits

Genes (235): ABCF2 AP2A1 ARHGEF2 ASCC3 ATAD3A ATAD3B ATP5F1A ATP5F1C BRIX1 C1orf35 CDC5L CEBPZ CEP170 CFL1 CHLSN CKAP4 CSDE1 CSNK2A1 DDX1 DDX17 DDX18 DDX21 DDX24 DDX3X DDX41 DDX47 DDX5 DDX54 DDX55 DHX15 DHX30 DHX9 DKC1 DSP EBNA1BP2 EEF1G EEF2 EIF2AK2 EIF2S2 EIF2S3 EIF4A1 EIF4A3 EMD ETFA EXOSC10 EXOSC3 EXOSC4 EXOSC6 FBL FEN1 FXR1 FXR2 GNL3 GTF3C1 GTF3C2 GTPBP1 GTPBP4 H1-0 H1-10 H1-2 H2AC14 H2AC20 H2BC13 H4C1 HDLBP HERC5 HNRNPA1 HNRNPA2B1 HNRNPA3 HNRNPF HNRNPH1 HNRNPK HNRNPM HNRNPR HNRNPU HNRNPUL1 HP1BP3 HSP90AB1 HSPD1 HSPH1 IDH2 IGF2BP1 IGF2BP3 ILF2 ILF3 JUP KHDRBS1 KIF2A KPNA2 KRI1 LRRC47 LRRC59 LUC7L2 LYAR MAGEE1 MAP4 MAP7D1 MARK2 MATR3 MCM5 MCM7 MKI67 MPHOSPH10 MTREX MYBBP1A NAT10 NGDN NKRF NOM1 NONO NOP2 NOP56 NPM1 NUCLEOLIN NUMA1 NUSAP1 PABPC1 PARP1 PDCD11 PES1 PHF6 PLRG1 POLRMT PRDX1 PRKRA PRPF19 PRSS3 PTBP1 RAN RBBP4 RBM14 RBM25 RBM28 RBM34 RBMX RCC2 RFC3 RNH1 RPL10 RPL10A RPL11 RPL13 RPL13A RPL14 RPL15 RPL17 RPL18 RPL18A RPL19 RPL21 RPL22L1 RPL23A RPL24 RPL26 RPL27 RPL27A RPL28 RPL29 RPL3 RPL30 RPL31 RPL32 RPL34 RPL35 RPL35A RPL36 RPL36AL RPL38 RPL4 RPL5 RPL6 RPL7 RPL7A RPL8 RPLP0 RPLP2 RPS11 RPS13 RPS14 RPS15 RPS15A RPS16 RPS17 RPS18 RPS19 RPS2 RPS20 RPS23 RPS24 RPS25 RPS26 RPS29 RPS3A RPS4X RPS5 RPS6 RPS8 RPS9 RRBP1 RRP12 RRP15 RRP1B RSL1D1 RTCB SART1 SERBP1 SMARCA4 SMC1A SMC2 SMC4 SMCHD1 SRPK1 SRSF1 SRSF3 SRSF5 SRSF6 SRSF7 SRSF9 STAU1 SYNCRIP TCOF1 TOP2B TRIM25 TRIM28 TSLIG3B UTP18 WDR36 XRCC5 XRCC6 XRN2 YBX1 YBX3 YTHDF2 ZC3HAV1 ZNF451
Column: mmc9.xlsx-TOP2A-HCIPs_IdentifiedUsing_CRAPome_Control_Dataset

Genes (501): ABCE1 ACE2 ADAR ADARB1 AHSA1 AIRE ANLN ARID1A ASB3 ATG10 ATG13 ATG16L1 ATG4B ATM AURKB BANF1 BASP1 BAZ1B BIRC3 BLM BMI1 BRCA1 BRCA2 BRD2 BRD3 BRD4 BTF3 BZW1 C1orf115 C9orf78 CAPN2 CAPRIN1 CAPZB CBX3 CCDC8 CCNF CDC123 CDC37 CDC5L CDC6 CDC73 CDH1 CDH19 CDK5R2 CDK7 CDKL1 CDT1 CEBPA CENPA CENPK CFTR CHCHD1 CHD3 CHD4 CHEK1 CHLSN CHMP4B CHMP4C CIAO1 CIT CKAP5 CKMT2 CLEC4D CLOCK COIL COPS5 COX15 CSNK2A1 CSNK2A2 CSNK2B CTCF CTNNB1 CUL2 CUL5 CUL7 CWC15 CYLC1 DAXX DCAF4 DCP1A DCPS DDB2 DDRGK1 DDX21 DDX23 DFFB DHX16 DHX30 DHX9 DLST DNAJC21 DOT1L DRG1 DUOX2 DUXA DYNC1H1 E2F4 ECT2 EED EFTUD2 EGFR EIF2S2 EIF3A EIF3B EIF3H EIF3M EIF4G1 EIF6 ELOC EP300 ERCC6 ERCC8 ESR1 EXOSC5 EZH2 FAM131B FANCD2 FAU FBL FBP1 FBXL13 FBXO28 FBXO32 FBXW7 FEN1 FH FKBP5 FKBP8 FMR1 FN1 FOXA1 FOXD3 FOXP1 FTL FXR2 G3BP1 G3BP2 GATA4 GATAD2A GATAD2B GCN1 GIGYF2 GINS1 GLE1 GLUD1 GLYR1 GRK7 GRM2 GRWD1 GSK3B H2AC14 H2AC20 H2AC21 H2AC4 H2AC6 H2AZ1 H2BC11 H2BC12 H2BC13 H2BC15 H2BC17 H2BC18 H2BC21 H2BC5 H2BC9 H3-3A H3-4 H3C1 H3C3 H3C6 H4C1 HBP1 HCLS1 HDAC1 HDAC2 HECTD1 HMGA1 HMGA2 HMGB1 HMGN5 HNRNPC HNRNPD HNRNPU HNRNPUL2 HP1BP3 HSD3B2 HSF1 HSPA1A HSPA8 IFI16 IFITM1 IGF2BP1 ILF2 ILF3 IMPDH2 INTU ISG15 ITGA4 IWS1 JUN KAT6A KDR KIF14 KIF20A KIF23 KIFBP KLHL20 KMT2E KPNA1 KPNA3 KRAS KTN1 L3MBTL3 LGALS9 LLGL1 LLPH LMNA LMNB2 LOC102724334 LOXL2 LSG1 LTK MACROH2A1 MACROH2A2 MAGEA9 MAGOH MAGT1 MAP2K5 MAP3K4 MAP4K4 MAPK1 MBD5 MBD6 MCM5 MDM4 MED10 MED25 MED27 MEN1 MERTK METTL14 MEX3A MIDN MINDY4 MKRN1 MKRN2 MN1 MRE11 MSH2 MTA1 MTA2 MTDH MTRFR MYC MYO6 NAA40 NCAPH NCK1 NDN NECAP1 NEK9 NF1 NINL NKX2-1 NLE1 NOAZFP NOP2 NOP56 NPM1 NR2C2 NR4A1 NSD2 NUCKS1 NUMA1 NUP43 NUPR1 OBSL1 PAFAH1B1 PAK5 PALB2 PARP1 PATL1 PBRM1 PCBP1 PCNA PDS5B PDZD8 PGK1 PIAS4 PIN1 PLEKHA4 PLK1 PLK3 PLRG1 PML POLA1 POLA2 POLD1 POLD2 POLD3 POLE POLE3 POLR1G PPIA PPP1CA PRC1 PRIM1 PRIM2 PRKCA PRKCB PRKCG PRKDC PRKG1 PRKN PRPF19 PRPF8 PRPS1 PRRC2C PSMA2 PSMA6 PSMB3 PSMB5 PSMC1 PSMC4 PSMC5 PSMC6 PSMD14 PTGES3 PYHIN1 RAC1 RACK1 RAD17 RAD18 RANBP2 RB1 RBBP4 RBBP5 RBM39 RBM4B RBMX RCHY1 RCN2 RESF1 RFC1 RING1 RIPK1 RIT1 RNF10 RNF168 RNF2 RNF4 RPA1 RPA2 RPA3 RPA4 RPL10 RPL10A RPL11 RPL13 RPL14 RPL15 RPL17 RPL18 RPL19 RPL21 RPL22 RPL23 RPL24 RPL27 RPL27A RPL28 RPL29 RPL3 RPL30 RPL31 RPL35 RPL36 RPL36A RPL4 RPL6 RPL7 RPL8 RPL9 RPLP1 RPLP2 RPS10 RPS11 RPS12 RPS14 RPS15A RPS16 RPS17 RPS18 RPS2 RPS20 RPS21 RPS24 RPS27L RPS28 RPS29 RPS3 RPS3A RPS4X RPS5 RPS6 RPS6KA6 RPS7 RPS8 RPS9 RUVBL2 S100A6 SCARB2 SEC61G SERBP1 SETMAR SF3B1 SF3B2 SF3B4 SINHCAF SIRT6 SIRT7 SLFN11 SMARCA4 SMARCAD1 SMC5 SMURF1 SMURF2 SNCA SNRNP40 SNRNP70 SNRPA SNRPD1 SNRPD2 SNRPD3 SPANXN2 SPICE1 SRP54 SRP68 SRPK1 SRPK2 SRPK3 SRRM1 SRSF1 SRSF10 SRSF2 SSR3 SSRP1 STAU1 SUMO2 TCF7 TERF2 TERF2IP TFG THBS3 TIPARP TLE2 TNFRSF1B TNIP1 TOP1 TOP2A TP53 TRIB2 TRIM24 TRIM28 TRIM52 TRIM67 TTN UBA52 UBE2H UBE2I UBE3B UHRF1 ULK3 UNK UPF3B USP15 USP36 USP7 VAC14 VCAM1 VDAC1 VHL VIRMA VRK1 WDR82 WEE1 WWP2 WWTR1 XPO7 XRCC5 XRCC6 YTHDF1 YTHDF3 YWHAE ZBTB2 ZBTB38 ZC3H18 ZMYND11 ZNF263 ZNF451 ZRANB1
Column: mmc9.xlsx-TOP2A-TOP2A-Interacting_Proteins_retrieved_from_BioGRID

Genes (253): ABCE1 AFG2A AFG2B AGO2 AIRE AKAP8L ARID1A ASB3 ATG13 ATG4B BANF1 BAZ1B BRCA1 C1orf115 CAPN2 CAPRIN1 CAPZB CDC37 CDH1 CDK7 CDKL1 CENPK CFTR CHD4 CHLSN CKAP5 CKMT1A CLOCK COX15 CSNK2A1 CSNK2B CTBP1 CTCF CTNNB1 CUL5 DAXX DCP1A DDX21 DDX55 DHX16 DHX30 DLST DNAJC21 DRG1 DUX4 EIF2S2 EIF3A EIF3B EIF3H EIF3M EIF4G1 ESR1 EXOSC5 FAM131B FAU FBXL13 FEN1 FKBP5 FKBP8 FMR1 FOXD3 FOXM1 FOXP1 FTL FXR2 G3BP1 G3BP2 GATAD2A GATAD2B GIGYF2 GLUD1 GRHL1 GRK7 H2AC14 H2AC20 H2AC21 H2AC6 H2AX H2AZ1 H2BC13 H2BC21 H2BC9 H3-4 H4C1 HMGA1 HMGB1 HMGN5 HNRNPU HNRNPUL2 HP1BP3 HSD3B2 ILF3 IMPDH2 INTU IWS1 JUN KDR KIFBP KLHL20 KTN1 L1TD1 L3MBTL3 LLPH LMNB2 LSG1 LTK MACROH2A1 MACROH2A2 MAGEA9 MAGOH MAGT1 MAP2K5 MAP4K4 MCM5 MED10 MED25 MED27 MERTK METTL14 MTA1 MTA2 MTDH MYC MYO6 NCAPH NCBP1 NCBP2 NCK1 NDN NECAP1 NEK9 NOP56 NPM1 NUCKS1 NUMA1 PARP1 PBRM1 PCNA PDZD8 PIN1 PLK3 PRKCD PRKDC PRKG1 PRPS1 PRRC2C PSMA2 PSMA6 PSMB3 PSMC1 PSMC4 PSMC5 PSMC6 PTGES3 RACK1 RANBP2 RBBP4 RBM15 RBM4B RESF1 RIPK1 RNF2 RPL10 RPL10A RPL11 RPL13 RPL14 RPL15 RPL17 RPL18 RPL19 RPL21 RPL22 RPL23 RPL24 RPL27 RPL27A RPL28 RPL3 RPL30 RPL31 RPL35 RPL36 RPL36AL RPL4 RPL6 RPL7 RPL8 RPL9 RPLP1 RPLP2 RPS10 RPS12 RPS14 RPS15A RPS16 RPS17 RPS18 RPS2 RPS20 RPS21 RPS24 RPS27L RPS28 RPS29 RPS3 RPS3A RPS4X RPS5 RPS6KA6 RPS7 RPS8 RPS9 RUVBL2 SCARB2 SEC61G SERBP1 SMARCA4 SMARCB1 SMC5 SPANXN2 SPICE1 SRP54 SRP68 SRPK1 SRPK2 SRPK3 SSR3 SSRP1 STAU1 TCF4 TCF7 TFG THBS3 TNFRSF1B TOP1 TOP2B TRIB2 TRIM52 UBA52 UBE3B ULK3 VAC14 VCAM1 VDAC1 WAS XPC XPO1 XRCC5 XRCC6 YTHDF3 YY1 ZNF451
Column: mmc9.xlsx-TOP2A-TOP2A-Interacting_Proteins_retrieved_from_IntAct

Genes (10): COL1A1 COL1A2 DHX29 EIF5B ESF1 NUDT21 SERBP1 TMEM132A TOP2A ZNF451
Column: mmc9.xlsx-TOP2B-HCIPs_Identified_Using_Custom_Control_Baits

Genes (249): ABCF1 ABCF2 ASB3 ATAD3A ATAD3B ATP5F1A ATP5F1C BUB3 CDC5L CDK4 CEP170 CFL1 CHLSN CKAP4 COL1A1 COL1A2 COPA CSDE1 CSTA CYFIP1 DARS1 DBT DCD DDX1 DDX17 DDX18 DDX21 DDX24 DDX27 DDX3X DDX41 DDX47 DDX5 DDX52 DDX55 DDX56 DHX15 DHX30 DHX37 DHX57 DHX9 DIS3 DNAJA2 DSP EEF1G EEF2 EIF2S2 EIF2S3 EIF4A1 EIF5B ELOA EPRS1 ETFA EXOSC10 EXOSC4 EXOSC6 FARSA FBL FMR1 FXR1 FXR2 GNL3 GRWD1 GTF2I GTF3C1 GTF3C2 GTF3C3 GTF3C5 GTPBP1 GTPBP4 H1-10 H1-2 H2AC14 H2BC13 H4C1 HADHA HADHB HDLBP HNRNPA3 HNRNPC HNRNPF HNRNPH1 HNRNPK HNRNPL HNRNPM HNRNPR HNRNPU HNRNPUL1 HP1BP3 HSP90AB1 HSPH1 IARS1 IGF2BP1 ILF2 ILF3 KHDRBS1 KIF2A KPNA2 KRI1 LRRC47 LTV1 LUC7L2 LYAR MAP4 MAP7D3 MARK2 MARS1 MATR3 MCM3 MCM5 MCM7 MPHOSPH10 MTDH MYBBP1A NACA NAT10 NOC3L NOL6 NONO NOP16 NOP2 NOP56 NOP58 NPM1 NSUN2 NUCLEOLIN NUDT21 PAICS PARP1 PDCD11 PES1 PGAM5 PRDX1 PRPF19 PRRC2A PRSS3 PTBP1 PWP2 QARS1 RACK1 RAN RANGAP1 RARS1 RBM25 RBM28 RBM39 RBM4 RBMX RCC2 RFC4 RNH1 RPL10 RPL10A RPL11 RPL12 RPL13 RPL13A RPL14 RPL15 RPL17 RPL18 RPL18A RPL19 RPL21 RPL23A RPL24 RPL26 RPL27 RPL27A RPL28 RPL3 RPL30 RPL31 RPL32 RPL34 RPL35 RPL35A RPL36 RPL36A RPL37A RPL38 RPL4 RPL5 RPL6 RPL7 RPL7A RPL8 RPLP0 RPLP2 RPS11 RPS13 RPS15 RPS15A RPS16 RPS2 RPS20 RPS23 RPS24 RPS25 RPS3A RPS5 RPS6 RPS8 RPS9 RRP12 RRP15 RRP1B RSL1D1 RTCB SART1 SERBP1 SF3B1 SF3B2 SF3B3 SMC1A SMC2 SMC4 SNRNP200 SRPK1 SRRM1 SRSF1 SRSF2 SRSF3 SRSF6 SRSF7 STAU1 STRAP SYNCRIP TBL3 TCOF1 TECR TOP2A TRIM25 TRIM28 TSLIG3A TSR1 TXN U2AF2 UTP14A VIM WDR3 WDR36 XRCC5 XRCC6 XRN2 YBX1 YBX3 ZC3HAV1 ZNF451
Column: mmc9.xlsx-TOP2B-HCIPs_IdentifiedUsing_CRAPome_Control_Dataset

Paper: PMC12603752 (part 5 of 8)
